Source: Rummagene, which extracts columns of genes from supplementary tables. Genes are given as human symbols even where the study used another organism, and not in the table's order.

Genes (38): CASC3, ACAD9, IER3, HSH2D, RAB8A, RPN1, ABHD16A, FLOT1, TNF, PSORS1C1, RUVBL1, KLF2, C6orf47, AP1M1, RARA, VARS2, CLIC1, CDK12, ORMDL3, SLC35E1, AIF1, RAB43, LST1, LTA, LTB, TUBB, RAB7A, PGAP3, PPP1R18, MICB, GSDMB, MRPS18B, ABCF1, BAG6, GP9, ASAP1, GNL1, CCR7
Column: pgen.1002113.s017.txt--GeneSymbol
Caption: with an r2 of 0.898. For details of all eQTLs tested, please refer to **Table S7**  eQTL analysis results for all associations tested between SNPs and transcripts in a subset of 501 samples from the InCianti study.(TXT)  Click here for additional data file

Genes (8): GSDMA, PSMD3, ITGA4, CSF3, IKZF3, MED24, HLA-C, EPS15L1
Column: pgen.1002113.s012.xls-supplemental_table_2-Unnamed_18; pgen.1002113.s012.xls-supplemental_table_2-Unnamed_26
Caption: 2. These results are presented in greater detail for all genome-wide significant SNPs in **Table S2**  Full discovery findings and replication results for SNPs of interest from the discovery stage of analyses.(XLS)  Click here for additional data file

Genes (13): HLA-C, THRA, ORMDL3, PSMD3, C6orf15, CSF3, OR2K2, GSDMA, IKZF3, ITGA4, MED24, GSDMC, EPS15L1
Column: pgen.1002113.s012.xls-supplemental_table_2-Unnamed_20; pgen.1002113.s012.xls-supplemental_table_2-Unnamed_28

Genes (17): OR2K2, ECPAS, CSF3, ZPBP2, MED24, KLF2, GSDMA, CALR3, HLA-B, THRA, CERKL, PSORS1C1, RPN1, ORMDL3, PSMD3, CYRIB, GSDMB
Column: pgen.1002113.s012.xls-supplemental_table_2-Unnamed_22

Paper: PMC3128114
